Paper: PMC5362303
Gene lists read by software from the paper's tables and supplementary files (Rummagene). Names were converted to human gene symbols, whatever the organism studied; row order is not kept.

Column: v1.xml-Table_3-Transcripts_Differentially-ExpressedCompared_to_Normal_Kidney_at_Biopsy_1
Genes (21): BST2, C1QB, CDKN1A, CEBPB, CR2, CYBB, FCER1G, HLA-A, HLA-C, HLA-DRB1, IFITM1, IRF7, ITGAL, LILRB1, MX1, NFATC1, NFIL3, RORC, SELE, STAT1, TNF

Column: v1.xml-Table_3-Unnamed_5
Genes (13): CX3CR1, CXCL8, ENTPD1, FKBP5, FN1, IL6R, LCK, MME, NFKBIA, NFKBIZ, SOCS3, TAL1, TGFBI

Column: v1.xml-Table_4-Transcripts_Differentially-ExpressedCompared_to_Normal_Kidney_at_Biopsy_1
Genes (44): BST1, BST2, BTK, C1QB, C1R, C1S, C9, CD6, CEBPB, CISH, CR1, CR2, CSF2RB, CYBB, DPP4, FCER1G, FCGR3A, FN1, GZMA, HLA-A, HLA-B, HLA-DRB3, ICOSLG, IGF2R, IL6R, IRF7, ITGA6, ITGAL, ITGB2, KIR2DL3, LAIR1, LILRA3, MME, MR1, MX1, NFIL3, NOS2, PTPRC, RORC, SELE, STAT1, TFRC, TGFBI, TNF

Column: v1.xml-Table_4-Unnamed_5
Genes (65): ABCB1, ARHGDIB, B2M, BLNK, C1QBP, C2, C3, C5, C6, CASP1, CCL19, CD24, CD274, CD40, CD5, CD81, CD8B, CEACAM6, CFD, CFI, CRADD, CTNNB1, CTSC, CX3CL1, CX3CR1, CXCL13, CXCL8, DEFB1, FCGR2B, FKBP5, GPI, GZMB, IFI16, IFITM1, IKZF1, IL12RB1, IL1RN, IRF8, ITGAM, ITGAX, JAK3, KIT, LCK, LCP2, LILRB1, LTB4R2, MAPKAPK2, NCF4, NFATC1, NFKBIA, PDGFB, PRF1, PTPN6, SELL, SLAMF7, SPP1, STAT2, TAGAP, TAL1, TGFB1, TLR1, TOLLIP, TRAF4, VTN, ZAP70

Column: v1.xml-Table_5-Complete_vs_No_Response; v1.xml-Table_5-Unnamed_3; v1.xml-Table_5-Unnamed_6
Genes (5): C7, FCAR, IFNL3, IL1RAP, NCAM1
